Paper: PMC7761121
Source: Rummagene, which extracts columns of genes from supplementary tables. Genes are given as human symbols even where the study used another organism, and not in the table's order.

Column: biomedicines-08-00559.nxml--Unnamed_0
Caption: and STAT5. Some cell signaling pathways differ between the diseases, e.g., TNFα signaling pathways (**Table 1**)  Comparison of quantitative alterations in proteins of JAK-STAT, TGF-β and TNFα signaling pathways in multiple sclerosis and systemic lupus erythematosus. Arrows indicate a decrease/an increase and “?”—no data. A “p” denotes a phosphorylated residueJAK1JAK2TYK2STAT1STAT2STAT3STAT4STAT5STAT6CISSOCS1SOCS3SOCS5SMAD4SMAD7TNFα adapter proteins
Genes (14): CISH, JAK1, JAK2, SMAD4, SMAD7, SOCS1, SOCS3, SOCS5, STAT1, STAT2, STAT3, STAT4, STAT6, TYK2
